Paper: PMC8725076
Gene lists read by software from the paper's tables and supplementary files (Rummagene). Names were converted to human gene symbols, whatever the organism studied; row order is not kept.

Column: IJO-69-3035.nxml--Pathogen
Caption: and the linkage between inflammation and clinical DR. The data have been summarized in **Table 1**  Inflammatory mediators in diabetic retinopathy: Evidence, role, and avenues for interventionUpregulated/downregulatedTNF-alphaIL-1ẞIL-2IL-3IL-4IL-5IL-6IL-8IL-10IL-13INF-γComplement systemVEGFCD 40MCP-1MCP-2NF-κBIntegrinVCAM-1, ICAM-1, selectinsArachidonic acid metabolitesNOPEDF
Genes (12): IL3, SERPINF1, CCL8, CCL2, IL10, IL5, VEGFA, TNF, IL4, IL13, IL2, IL6
